Gene lists read by software from the paper's tables and supplementary files (Rummagene). Names were converted to human gene symbols, whatever the organism studied; row order is not kept.

Genes (208): ACADM, ACADVL, ACTB, ACTG1, ADM, AFF1, AGFG1, ALAS2, ALDH3A2, ANKHD1, ANXA7, ARPC1A, ASAH1, ASNS, ATOH8, ATP6AP1, ATP6V0D1, BAMBI, BCOR, BMI1, BMP4, BZW1, CAP2, CCDC74A, CCDC74B, CCT5, CCT6A, CDC45, CPOX, CSE1L, CSNK2A2, CSRP1, CTBP2, CXXC5, CYP1B1, CYRIB, DDX23, DDX3X, DDX41, DHX9, DNAJC1, DNAJC9, DOK4, DPP3, DSG2, EDNRB, EIPR1, FAF1, FANCL, FGFR3, FIBCD1, FN3KRP, FNIP1, FURIN, G3BP1, GADD45B, GAR1, GART, GATA2, GEM, GNPDA1, GOT2, GPER1, GUK1, GYS1, H2AZ2, HACL2, HBG1, HES1, HEY1, HLTF, HNRNPF, HNRNPK, HSPA4, HSPA9, HSPD1, HSPH1, ID1, ID2, ID3, IER5L, JUNB, KLHL23, KMT2C, LAPTM4B, LDHC, LGALS8, LGMN, LIMD1, LIN7B, LMAN1, LNPK, LONRF1, LRIG1, LRRC15, MAF1, MAGED2, MAT2B, MATR3, MBTPS1, MCAM, MCM6, METRNL, MGAT4B, MIA3, MLLT1, MMD, MORF4L2, MRPL53, MRPS27, MTHFD1, MYD88, MYLIP, NAMPT, NDUFA7, NECAB3, NELFB, NINJ1, NOL11, NT5C3A, NTS, OSBPL7, OSCP1, OSMR, PCNA, PFKP, PLOD2, PLXND1, PMM2, PNPLA8, POGLUT3, PPP1CB, PRPS2, PRR13, PTCD2, PTCD3, PYCARD, RAB8A, RAD21, RAI1, RASA4B, RB1, RBPJ, RCAN1, RCC1L, REEP3, RFC3, RHOBTB3, RNF138, RNF34, ROCK1, ROR2, SAMD11, SCAMP1, SCAMP3, SCFD1, SCOC, SDCBP, SETD3, SHMT2, SIKE1, SLBP, SLC30A5, SLC35B2, SLC39A7, SLC43A2, SLC9A1, SLTM, SMAD7, SMARCA5, SMTN, SNRNP70, SNX2, SPRYD3, SPTLC1, SPTSSA, SYTL2, TAGLN, TCTA, TFF1, TGFBR3, TMEM164, TMEM184B, TMEM209, TNIK, TNIP2, TOM1L2, TOP1, TTLL3, TYRO3, ULK1, UNC93B1, USP10, USP39, VIRMA, WDR33, WDR45B, WDR59, WIPI1, WRNIP1, XRCC6, YOD1, YPEL3, YTHDF2, ZBTB33, ZBTB44, ZC3H11B, ZC3HAV1
Column: 12920_2015_90_MOESM6_ESM.xlsx-Table_6-Unnamed_2

Genes (99): ABAT, ACTA1, ACTN4, ADGRG6, ADIRF, AHR, ARL4A, ARMC9, BAMBI, BMAL1, C1orf198, CADM1, CAP2, CASP4, CCDC3, CCN1, CD44, CDH2, CSPP1, CSRP2, DEPP1, DKK1, ELFN2, ELN, FGD6, FMN2, GADD45B, GATA6, GBP1, GFRA1, GLCCI1, GSE1, HACD1, HEY1, HIP1, HSD17B6, ID1, ID2, IGFBP3, IGFBP7, ITGA1, ITGBL1, IVNS1ABP, KANK1, KAZN, KRT18, LIN7B, LMCD1, LMO7, LRRC15, LYPD1, MAFB, MCAM, MICAL2, MICB, MT1G, MT1H, MT1X, MT2A, NOX4, NPR3, OLR1, OTULINL, PAG1, PAWR, PCK2, PHTF2, PLCL1, PLPP4, PRAG1, PRSS23, PTGIS, RAB31, RASL11B, SAMD11, SCD, SEMA6D, SERPINE1, SERPINE2, SHROOM3, SLC16A9, SLC2A6, SMAD6, SMAD7, SON, SP110, SULF1, TBX2, TFB1M, TIPARP, TNC, TPM1, TPM2, TRIM14, TRNP1, TTK, TYRO3, UACA, USP18
Column: 12920_2015_90_MOESM2_ESM.xlsx-Additional_file_2_Table-GeneSymbol

Paper: PMC4422073
